Paper: PMC7178607
Gene lists read by software from the paper's tables and supplementary files (Rummagene). Names were converted to human gene symbols, whatever the organism studied; row order is not kept.

Column: 13028_2020_515_MOESM3_ESM.xlsx-Tabelle1-qPCR_validation
Caption: FABP4 and LPL. As reference, genes 18S ribosomal RNA gene (18S) and ribosomal protein L**3**  Additional file 3. RT-qPCR validation parameters
Genes (5): IL6, LPL, CD68, FABP4, RPL32
